Paper: PMC10326792
Gene lists read by software from the paper's tables and supplementary files (Rummagene). Names were converted to human gene symbols, whatever the organism studied; row order is not kept.

Column: tlcr-12-06-1185.pdf-3-TP53
Genes (9): APC, BRCA2, CDH1, DNMT3A, EGFR, FGFR2, GNAQ, IDH2, KRAS

Column: tlcr-12-06-1185-supplementary.pdf-0-Unnamed_1
Genes (21): AKT3, AURKA, BRCA2, CCNE1, CDKN2B, DDR1, ERBB4, ETV6, FLCN, HDAC9, JAK2, MAP2K4, MDM4, MSH6, NKX2-1, NTRK2, PIK3CD, RAD50, ROS1, SMO, TP53

Column: tlcr-12-06-1185-supplementary.pdf-0-Unnamed_2
Genes (21): ALK, AURKB, BRD2, CDH1, CDKN2C, DDR2, ERCC2, EWSR1, FLT1, HGF, JAK3, MAP3K1, MED12, MTOR, NOTCH1, NTRK3, PIK3R1, RAF1, RSPO1, SRC, TSC1

Column: tlcr-12-06-1185-supplementary.pdf-0-Unnamed_3
Genes (21): APC, AURKC, BRD3, CDK12, CEBPA, DNMT3A, ERG, EZH2, FLT3, HRAS, KDR, MAP3K4, MEN1, MYC, NOTCH2, NUTM1, PIK3R2, RARA, RSPO2, STK11, TSC2

Column: tlcr-12-06-1185-supplementary.pdf-0-Unnamed_4
Genes (21): AR, AXL, BRD4, CDK4, CHEK2, DOT1L, ERRFI1, FBXW7, FLT4, IDH1, KIT, MAPK1, MET, MYCN, NOTCH3, PDGFB, POLE, RB1, RUNX1, SYK, VHL

Column: tlcr-12-06-1185-prf.pdf-1-ABL1
Genes (5): ARAF, BAP1, CBFB, CDK6, CREBBP

Column: tlcr-12-06-1185-prf.pdf-1-ABL2
Genes (5): ASXL1, BCL2, CCND1, CDKN1A, CRKL

Column: tlcr-12-06-1185-prf.pdf-1-AKT1
Genes (5): ATM, BRAF, CCND2, CDKN1B, CSF1R

Column: tlcr-12-06-1185-prf.pdf-1-AKT2
Genes (5): ATR, BRCA1, CCND3, CDKN2A, CTNNB1

Column: tlcr-12-06-1185-prf.pdf-1-AKT3
Genes (5): AURKA, BRCA2, CCNE1, CDKN2B, DDR1

Column: tlcr-12-06-1185-prf.pdf-1-ALK
Genes (5): AURKB, BRD2, CDH1, CDKN2C, DDR2

Column: tlcr-12-06-1185-prf.pdf-1-APC
Genes (5): AURKC, BRD3, CDK12, CEBPA, DNMT3A

Column: tlcr-12-06-1185-prf.pdf-1-AR
Genes (5): AXL, BRD4, CDK4, CHEK2, DOT1L
